Paper: PMC6076422
Gene lists read by software from the paper's tables and supplementary files (Rummagene). Names were converted to human gene symbols, whatever the organism studied; row order is not kept.

Column: main.nxml--HUGO_gene_symbol
Caption: contains three interacting cell lineages with distinct structural and functional characteristics (Figure 1, B, **Table 1**)  Selected Genes That are Known to be Predominantly Over-Expressed in specific Cell Types of the Developing KidneySIX2EYA1OSR1SALL2CITED1PAX2PAX8SLC22A6 (OAT1)CDH6CDH1LRP2AQP1SLC5A1ANPEPNOTCH2KRT18PODXLNPHS1NPHS2PTPROSYNPOCOL1A1COL1A2COL3A1COL5A2FN1ZEB1TWIST1SNAI2VIMWT1CDH11
Genes (31): ANPEP, AQP1, CDH1, CDH11, CDH6, CITED1, COL1A1, COL1A2, COL3A1, COL5A2, EYA1, FN1, KRT18, LRP2, NOTCH2, NPHS1, NPHS2, OSR1, PAX2, PAX8, PODXL, PTPRO, SALL2, SIX2, SLC5A1, SNAI2, SYNPO, TWIST1, VIM, WT1, ZEB1

Column: mmc2.xlsx-Sheet1-Unnamed_0
Caption: of neighboring tumors. Gene expression profiles of the three archetypes can be found in **Table S1**  Table S1Gene expression profiles of the blastemal, stromal, and epithelial archetypes. The archetypes were calculated using the 1,000 most highly variable genes found in the combined expression datasets of Favorable Histology Wilms Tumors (FHWT) from >300 patients
Genes (940): A2M, ABAT, ABCA1, ABCA8, ABCB1, ABCC4, ACKR3, ACTA1, ACTA2, ACTC1, ADAMTS1, ADAMTS3, ADAMTS5, ADCY2, ADGRG1, ADGRG2, ADGRL2, ADGRL3, ADH1B, ADI1, ADM, AFF1, AGL, AGO3, AGTR1, AHNAK, AHR, AKAP12, AKR1C3, AKT3, ALCAM, ALDH1A1, ALDH1A2, ALDH1A3, ALPK3, ALX1, AMIGO2, AMOTL2, ANK2, ANOS1, ANXA1, ANXA2, ANXA3, ANXA4, AOPEP, AP1S2, ARHGAP29, ARHGDIB, ARHGEF3, ARPC4-TTLL3, ASPM, ASPN, ASS1, ASTN2, ASXL3, ATF3, ATP1B1, ATP2B1, ATP2C1, ATP8A1, ATP8B1, ATXN1, B3GALT2, BACH2, BAMBI, BASP1, BCAM, BCHE, BCL2, BCL6, BEX1, BGN, BHLHE40, BHLHE41, BICC1, BLCAP, BMP2, BNIP3, BRD4, BRINP1, BST2, BTG2, BTN3A2, BTN3A3, C1QA, C1QB, C1R, C1S, C3, C3orf52, C7, CA12, CADPS2, CALD1, CAMK2N1, CAPN2, CAPN6, CASD1, CAT, CAV1, CAVIN1, CBLB, CCN1, CCN2, CCN6, CCND1, CCND2, CD19, CD1D, CD24, CD47, CD74, CD9, CD93, CDC20, CDC42, CDH1, CDH11, CDH12, CDH3, CDH5, CDH6, CDH7, CDK14, CDKN1B, CDKN1C, CEBPB, CEBPD, CELF2, CEMIP, CENPF, CENPU, CEP15, CFHR1, CFI, CHD9, CHGB, CHODL, CHRNA1, CHRNA9, CHST1, CHST2, CITED1, CITED2, CKB, CKM, CKS1B, CKS2, CLDN5, CLEC4M, CLIC5, CLU, CNIH4, CNN3, CNTNAP2, COCH, COL13A1, COL14A1, COL15A1, COL16A1, COL1A1, COL1A2, COL21A1, COL2A1, COL3A1, COL4A1, COL4A2, COL4A5, COL5A1, COL5A2, COL6A2, COL6A3, COL9A2, COL9A3, COLEC12, COLGALT2, COTL1, COX7A1, CPE, CRABP1, CRABP2, CREB3L2, CRIM1, CRIP1, CRTAC1, CRYAB, CRYZ, CSGALNACT1, CSRNP3, CSRP2, CTSC, CTSK, CUX1, CUX2, CXADR, CXCL12, CXCL14, CXCR4, CYP1B1, CYP51A1, DACT1, DCLK1, DCN, DDAH1, DDIT4, DDX21, DEPTOR, DGKZ, DHRS2, DHRS3, DKK1, DKK2, DKK3, DLC1, DLGAP5, DLK1, DNAJB1, DNAJC15, DNM1, DNM3, DOCK4, DPP6, DPP8, DPYSL3, DSE, DSG2, DSP, DTL, DUSP1, DUSP5, DUSP6, DUSP9, ECEL1, ECT2, EDN3, EDNRA, EFEMP1, EFNB2, EFR3A, EGFL6, EGR1, EIF2S3, ELAVL4, ELK3, ELN, ELOVL2, EMID1, EMILIN1, EML4, EMP1, EMP3, EMX2, ENAH, ENC1, ENO1, ENO2, ENO3, ENOX1, ENPEP, ENPP2, EPAS1, EPCAM, EPHA3, EPHA4, EPHX1, EPS8, ERBB3, ERBB4, ETV1, EYA1, EYA2, EZH2, EZR, F13A1, FABP4, FABP5, FABP7, FAM107A, FAM3C, FAT4, FBLN1, FBLN2, FBLN5, FBN1, FBN2, FGF13, FGF14, FGF9, FGFR2, FGFR3, FHL2, FHOD3, FJX1, FLRT2, FLRT3, FMOD, FN1, FOS, FOXC1, FOXD1, FRMD4B, FRY, FRZB, FST, FZD1, FZD10, FZD2, FZD6, FZD7, GABARAPL1, GALNT10, GALNT7, GAREM1, GAS1, GAS2, GATA3, GBP1, GCH1, GDE1, GEM, GHR, GJA1, GLIPR1, GMNN, GNAI1, GNAL, GNG11, GOLGA8A, GOLGA8B, GPC3, GPM6A, GPM6B, GPNMB, GPS2, GPX3, GRB10, GRIK2, GSN, GUCY1A1, GUCY1B1, H2AC18, H2AC19, H2AC6, H2AX, H2BC21, H4C3, HAS2, HAT1, HBA1, HBA2, HBB, HELLS, HEPH, HES1, HEY1, HEY2, HIPK1, HK2, HLA-A, HLA-B, HLA-C, HLA-DMA, HLA-DMB, HLA-DPA1, HLA-DRA, HLA-DRB5, HMGA1, HMGA2, HMGCS1, HOPX, HOXA10, HOXA11, HOXA5, HOXA9, HOXB2, HOXB6, HOXB7, HOXC10, HOXC11, HOXC4, HOXC6, HOXD1, HOXD10, HOXD11, HOXD3, HOXD9, HS3ST2, HS3ST3A1, HSD17B11, HSPA1A, HSPA1B, HSPA2, HSPA6, HSPA8, HSPB1, HSPH1, HTR2B, HTRA1, ID1, ID2, ID3, ID4, IER3, IER5, IFI16, IFI27, IFI44, IFI44L, IFI6, IFIT1, IFITM1, IFITM3, IGF1R, IGF2, IGF2BP2, IGF2BP3, IGFBP2, IGFBP3, IGFBP4, IGFBP5, IGFBP7, IGSF3, IL13RA1, IL15, IL17B, IL1R1, IL6ST, IMPA2, INAVA, INHBA, INPP5F, INS-IGF2, IQCJ-SCHIP1, IRF9, IRS1, IRX5, ISG15, ISLR, ITGA8, ITGAV, ITM2A, ITPR1, JAG1, JAK1, JUN, JUNB, KANK1, KAZN, KBTBD11, KCNJ15, KCNJ16, KCNJ2, KCNJ8, KCTD12, KDM5D, KIF11, KIF15, KIF5C, KIT, KLHL41, KLK6, KRT15, KRT18, KRT19, KRT7, KRT8, LAMA4, LAMB1, LAMP5, LBH, LDB2, LDHA, LEF1, LGALS1, LGALS3, LGALS3BP, LGI1, LHFPL6, LHX1, LIFR, LIMCH1, LIPG, LMO2, LMO4, LMOD1, LOXL1, LOXL2, LPAR6, LRIG1, LRP4, LRRC17, LRRD1, LRRN3, LRRTM2, LTBP1, LTBP3, LUM, LYPD1, LYZ, MAD2L1, MAFB, MAGI2, MAL, MAN1A1, MAN2A1, MAP1B, MATN2, MBP, MDFIC, MDK, MECOM, MEF2C, MEIS1, MEIS2, MEOX1, MEOX2, MEST, MEX3D, MFAP2, MFAP4, MFHAS1, MGAM, MGP, MICAL2, MICOS10-NBL1, MID1, MITF, MLLT3, MLXIP, MMD, MMP2, MMP23B, MMP7, MMP9, MN1, MOXD1, MREG, MSANTD2, MSANTD3-TMEFF1, MSH2, MSMO1, MSN, MTHFD2, MTSS1, MTUS1, MX1, MXRA5, MXRA7, MYBPC1, MYBPH, MYC, MYCN, MYH3, MYH8, MYL1, MYL11, MYL4, MYL9, MYLK, MYO6, MYOF, MYOT, MYOZ2, N4BP2L2, NAA35, NAP1L3, NAV2, NAV3, NBL1, NCALD, NCAM1, NDC80, NDN, NDNF, NEB, NEBL, NEDD9, NEFM, NEK2, NELL1, NELL2, NET1, NETO2, NFAT5, NFIB, NGFR, NID2, NLGN4X, NLGN4Y, NLRP1, NLRP2, NMI, NMNAT2, NMU, NNAT, NNMT, NOTCH2, NOTCH3, NPHS2, NPR3, NPTX2, NPY, NR1D2, NR2F1, NR3C1, NRIP1, NRN1, NRP1, NRXN1, NTRK2, NUAK1, NUDT11, OGN, OLFM4, OLFML2A, OLFML2B, OLFML3, OPN3, OSBPL10, OSR2, P3H2, PALLD, PALM2AKAP2, PAM, PAPPA2, PAWR, PAX2, PAX8, PBK, PBX3, PCDH17, PCDH9, PCDHA1, PCDHA10, PCDHA11, PCDHA12, PCDHA13, PCDHA2, PCDHA3, PCDHA4, PCDHA5, PCDHA6, PCDHA7, PCDHA8, PCDHA9, PCDHAC1, PCDHAC2, PCOLCE, PCP4, PCSK1N, PCSK5, PCTP, PDE10A, PDE1A, PDE4D, PDGFA, PDGFC, PDGFD, PDGFRA, PDLIM3, PDZD2, PDZRN3, PECAM1, PEG10, PEG3, PELI1, PERP, PFKP, PHF11, PHLDA1, PHLDA2, PIEZO2, PIK3R1, PIK3R3, PIP5K1B, PITX2, PLAG1, PLAGL1, PLAT, PLCB1, PLCH1, PLEKHA1, PLEKHA5, PLK2, PLOD2, PLPP3, PLS3, PLSCR1, PLSCR4, PLVAP, PLXNA2, PLXNC1, PMAIP1, PMP22, PNMA2, PNP, PODXL, POMZP3, PON2, POSTN, PPAT, PPM1H, PPP1R9A, PRAME, PRKAR1A, PRKAR2B, PRKCA, PRND, PROM1, PRSS23, PSMB8, PSMD5, PSPH, PTCH1, PTGER4, PTGIS, PTN, PTPN14, PTPRD, PTPRG, PTPRO, PTX3, PURA, RAB27A, RAB31, RAB4A, RARRES2, RASL11B, RBM3, RBM47, RBPMS, REEP5, RFTN1, RGCC, RGS1, RGS10, RGS2, RGS4, RGS5, RGS7, RHOB, RHOBTB3, RND3, RPL39L, RPS26, RPS4Y1, RRBP1, RRM2, RTN1, S100A1, S100A10, S100A11, S100A13, S100A4, S100A6, SACS, SALL1, SAT1, SATB1, SATB2, SCD, SCG5, SCHIP1, SDC4, SEL1L3, SELENOP, SEMA5A, SEPTIN6, SERPINB9, SERPINE2, SERPINF1, SFRP1, SGCE, SGK1, SGMS1, SH3GLB2, SH3YL1, SIM2, SIX2, SLC12A1, SLC15A1, SLC19A2, SLC25A24, SLC30A1, SLC38A1, SLC3A1, SLC7A11, SLIT1, SLIT2, SLN, SLPI, SMAD1, SMARCA2, SMPX, SNAI2, SNCA, SNCAIP, SNX7, SORL1, SOX11, SOX9, SPARC, SPARCL1, SPATS2L, SPIN1, SPINT2, SPOCK1, SPOCK2, SPON1, SPP1, SPRY2, SQOR, SRGN, SRPX, SSPN, SST, STAT1, STAT3, STAT4, STK26, STK39, STMN2, STOM, SULF1, SULT1E1, SUSD5, SVIL, SYK, SYT1, TAC1, TAGLN, TBC1D8, TBC1D9, TBL1XR1, TBX3, TCEAL2, TCF21, TCF4, TCIM, TENM1, TENM3, TFAP2A, TFCP2, TFPI, TFPI2, TFRC, TGFB1I1, TGFB2, TGFBI, TGFBR2, TGFBR3, THBS2, THBS4, THSD7A, TIAM1, TIPRL, TJP2, TLE4, TMEFF1, TMEM100, TMEM106B, TMEM45A, TMEM47, TMPRSS3, TMSB15A, TMT1A, TNC, TNFSF10, TNNC1, TNNC2, TNNI1, TNNI2, TNNT1, TNNT2, TNS1, TNS3, TOB1, TOR1AIP1, TOX, TOX3, TPBG, TPD52, TPM1, TPM2, TPM3, TPM4, TRAF5, TRAK2, TRIB2, TRIL, TRIM22, TRIM28, TRIM33, TRIP6, TRPS1, TSC22D2, TSPAN12, TSPAN13, TSPAN8, TSPYL5, TTK, TTN, TUBB6, TWIST1, TXNIP, TYROBP, UBB, UCHL1, UCP2, UNC5C, VAMP8, VASH2, VAV3, VCAM1, VCAN, VIM, VWF, WASF3, WIF1, WLS, WNT5A, WNT5B, WT1, WWP1, WWTR1, ZBTB10, ZBTB18, ZBTB20, ZCCHC14, ZCCHC24, ZEB1, ZEB2, ZFHX3, ZFHX4, ZFP36L2, ZFPM2, ZIC1, ZNF516, ZNF91, ZP3

Column: mmc3.xlsx-Sheet1-ACTB
Caption: selected from the GUDMAP database [17]. We intersected the resulting list (Table 1 and **Table S2**)  Table S2A list of selected genes that are known from the literature to be associated with the three main cell lineages that are involved in kidney development and tumorigenesis
Genes (68): ALDH1A1, ALDH1A2, ALDH1A3, ANPEP, AQP1, C1QTNF3, CCL2, CDH1, CDH11, CDH6, CITED1, CLDN4, CLDN8, COL1A1, COL1A2, COL3A1, COL5A2, DLL1, ENAH, EPCAM, EYA1, FN1, FOXD1, FZD7, GAPDH, JAG1, KDR, KRT18, KRT19, LRP2, MEIS1, MFAP4, MKI67, MMP9, MUC1, NCAM1, NOTCH2, NPHS1, NPHS2, OSR1, PAX2, PAX8, PODXL, POU5F1, PROM1, PTPRO, RUNX2, SALL1, SALL2, SERPINE1, SERPINE2, SIX1, SIX2, SLC1A3, SLC22A6, SLC5A1, SNAI1, SNAI2, SYNPO, TGFB1, TJP1, TOP2A, TWIST1, VIM, WNT4, WNT5A, WT1, ZEB1
